Gene lists read by software from the paper's tables and supplementary files (Rummagene). Names were converted to human gene symbols, whatever the organism studied; row order is not kept.

Genes (10): TRIM3 TRIM72 TRIM32 TRIM21 TRIM27 TRIM47 TRIM5 TRIM44 GAPDH MID1
Column: Table_1.docx-0-Name
Caption: final data were calculated using the 2−ΔΔCt method. The primer sequences are listed in **Supplementary Table 1**  List of the primers used for qRT-PCR  Click here for additional data file

Paper: PMC8733586
